Source: Rummagene, which extracts columns of genes from supplementary tables. Genes are given as human symbols even where the study used another organism, and not in the table's order.

Genes (13): HDLBP, HNRNPM, LIN28B, PA2G4, PABPC1, PCBP1, PTBP1, RALY, RNASE4, RPS14, RPS20, SSBP1, UBE2N
Column: ao7b01184.nxml--gene_symbol
Caption: out of 40 were not referenced in DAVID of this protein cluster (listed in **Table 1**)  Proteins Differentially Bound to COB223-Biotin-Avidin-Agarose vs COB236-Biotin-Avidin-Agarose and Recognized as Poly(A)-RNA Binding Proteins under Molecular Function Ontology AnalysisaPA2G4PTBP1HNRNPMLIN28BRNASE4UBE2NPCBP1HDLBPRPS20RALYPABPC1RPS14SSBP1

Paper: PMC6044919
